Source: Rummagene, which extracts columns of genes from supplementary tables. Genes are given as human symbols even where the study used another organism, and not in the table's order.

Genes (13): CD2 CD4 CD5 CD7 CD8A CR2 FCER2 MME NCAM1 SPN TIA1 TNFRSF8 TP53
Column: 12890_2025_Article_3592.nxml-Table_1-Histopathology

Paper: PMC11934443
